Source: Rummagene, which extracts columns of genes from supplementary tables. Genes are given as human symbols even where the study used another organism, and not in the table's order.

Genes (7): CAPN14, FBXO11, FNDC1, FUT2, GALNT14, KIF7, TGIF1
Column: fgene-10-01230.nxml--Gene
Caption: assessing whether any genetic variants throughout the entire genome associate with cases of OM (**Table 3**)  List of genes implicated in otitis media from genomic association studiesFBXO11TGIF1FUT2CAPN14GALNT14KIF7CDCA7 and SP3dFNDC1

Paper: PMC6901973
